Source: Rummagene, which extracts columns of genes from supplementary tables. Genes are given as human symbols even where the study used another organism, and not in the table's order.

Genes (57): MMACHC, EVC2, ACADM, HBA2, GBE1, PCDH15, MMUT, GAA, DHCR7, ARSA, PMM2, CFTR, DYNC2H1, TYR, ABCD1, ALDOB, FKTN, ERCC2, RARS2, CEP290, PAH, HBA1, GNPTAB, ABCC8, FAH, AIRE, CBS, AGXT, BTD, NEB, ACAT1, IDUA, XPC, MCPH1, HPS1, PKHD1, CYP27A1, FANCC, FKRP, CC2D2A, CPT2, G6PD, OTC, USH2A, PRF1, MCCC2, BBS2, GJB2, CLCN1, ATP7B, NPHS1, DLD, GALT, HEXA, POLG, FMO3, ALPL
Column: 12920_2023_Article_1771.nxml--Disease_group_Number_of_individuals
Caption: Of the **1**  Carrier frequencies of genetic diseases identified in 114 genes of 1,642 unrelated Thai individuals (Bold text: carrier frequency ≥ 1/250)1.Hemolytic disorders with positive selection from malaria (518)G6PDHBA2HBA12.Inherited metabolic disorders (142)AGXTATP7BPAHCYP27A1ABCD1GAAPMM2TYRALPLFMO3MMACHCARSACBSDHCR7DLDFAHFKRPFKTNGALTGBE1MMUTPOLGACADMACAT1ALDOBBTDCPT2GNPTABHEXAHPS1IDUAMCCC2OTCRARS23.Other (123)CFTRUSH2ANEBGJB2MCPH1CEP290CLCN1PKHD1AIREBBS2EVC2ABCC8CC2D2ADYNC2H1ERCC2FANCCNPHS1PCDH15PRF1XPC

Paper: PMC10762924
